Paper: PMC9034395
Source: Rummagene, which extracts columns of genes from supplementary tables. Genes are given as human symbols even where the study used another organism, and not in the table's order.

Column: mmc1.xlsx-Table_S3-Unnamed_0
Caption: Multimedia component 1
Genes (1945): AACS AAK1 AARS1 AARSD1 AASDHPPT ABCA3 ABCA7 ABCB4 ABCB6 ABCC1 ABCD1 ABCD3 ABCF1 ABHD12 ABHD16A ABHD6 ABI1 ACAA2 ACACA ACAD9 ACADL ACADM ACADS ACADSB ACADVL ACAN ACAP2 ACAT1 ACBD3 ACBD5 ACLY ACO1 ACO2 ACOT2 ACOT7 ACOT8 ACOX1 ACOX3 ACP1 ACP2 ACSF2 ACSL1 ACSL3 ACSL5 ACTA1 ACTA2 ACTB ACTL6B ACTN1 ACTN4 ACTR1A ACTR2 ACTR3 ADAM17 ADAMTS1 ADCY3 ADCY5 ADH5 ADH7 ADRM1 AEBP1 AFAP1 AFP AGFG1 AGPAT4 AGPS AHCY AHCYL1 AHR AHSG AIFM1 AIMP2 AIP AK1 AK2 AK3 AKAP12 AKR1A1 AKR1B1 AKR7A2 AKT1 AKT2 ALB ALCAM ALDH16A1 ALDH1L1 ALDH2 ALDH3A1 ALDH3A2 ALDH4A1 ALDH5A1 ALDH6A1 ALDH7A1 ALDH9A1 ALDOA ALOX5AP ALPL AMACR AMDHD2 ANKH ANKZF1 ANP32A ANP32B ANPEP ANTXR1 ANXA1 ANXA2 ANXA3 ANXA4 ANXA5 ANXA6 AP1B1 AP1M1 AP2A2 AP2M1 AP2S1 AP3M1 APEH APEX1 APLP2 APMAP APOB APOD APP APRT AQP1 ARAF ARCN1 ARF3 ARF4 ARF5 ARF6 ARFGAP1 ARFGAP2 ARFGAP3 ARFIP1 ARFIP2 ARFRP1 ARGLU1 ARHGAP17 ARHGDIA ARHGEF1 ARHGEF2 ARHGEF25 ARHGEF7 ARL1 ARL2 ARL3 ARL5A ARL6IP5 ARL6IP6 ARL8B ARMC10 ARMCX3 ARPC1B ARPC2 ARPC5 ARSB ASAH1 ASAP1 ASCC3 ASNS ATAD1 ATAD3A ATCAY ATG9A ATIC ATL3 ATOX1 ATP1A1 ATP1B1 ATP1B3 ATP2A1 ATP2A2 ATP2B4 ATP2C1 ATP5F1A ATP5F1B ATP5F1C ATP5F1D ATP5F1E ATP5IF1 ATP5ME ATP5MF ATP5MG ATP5PD ATP5PF ATP5PO ATP6AP1 ATP6V0A1 ATP6V1B2 ATP6V1C1 ATP6V1E1 ATP6V1F ATP7A ATRN ATXN10 AUH AUP1 B2M B3GALNT1 BABAM1 BAG6 BAIAP2L1 BANF1 BASP1 BCAT1 BCAT2 BCKDHA BCKDHB BDH1 BET1 BGN BIN1 BLMH BNIP1 BOP1 BPNT1 BRCA2 BRCC3 BROX BSG BSPRY BST1 BTD BUD31 BZW1 C1QBP C1QTNF5 C4A CACNA2D1 CACYBP CADM4 CALD1 CALHM2 CALR CALU CAMK2A CAMK2D CAMK2G CAMLG CAND1 CAND2 CANX CAP1 CAPG CAPN1 CAPN2 CAPRIN1 CAPZA1 CAPZA2 CAPZB CASK CASP3 CAST CAT CAV1 CBR1 CBR4 CCDC127 CCDC134 CCDC146 CCDC22 CCDC47 CCDC63 CCDC80 CCN1 CCN2 CCN4 CCS CCT2 CCT3 CCT4 CCT5 CD200 CD276 CD38 CD44 CD47 CD48 CD59 CD63 CD81 CD82 CD9 CDC26 CDC37 CDC42 CDC42BPB CDC50A CDC5L CDIPT CDK5RAP3 CDK9 CDS2 CDV3 CDX1 CELF1 CELSR2 CELSR3 CFL1 CGREF1 CHCHD6 CHD5 CHD6 CHMP3 CHMP4C CHMP5 CHORDC1 CHRNA5 CIAO3 CISD1 CIT CKB CLCC1 CLCN7 CLIC1 CLIC4 CLIC6 CLIP1 CLIP2 CLPB CLPX CLTA CLTB CLTC CMPK1 CNBP CNDP2 CNN1 CNN3 CNNM4 CNP CNTN2 CNTN3 COG6 COL11A1 COL12A1 COL1A1 COL1A2 COL2A1 COL3A1 COL5A1 COMMD3 COMT COPB1 COPB2 COPG1 COPS3 COPS4 COQ6 COQ9 CORO1A CORO1B CORO7 COX4I1 COX5A COX5B COX6A1 COX6C CP CPD CPNE9 CPOX CPQ CPSF7 CPT1A CPT1C CPT2 CR1L CRAT CRELD1 CRELD2 CRIP1 CRIP2 CRK CRYAB CRYZ CS CSF1 CSK CSNK1A1 CSNK1G2 CSNK2A1 CSNK2B CSPG4 CSRP1 CSRP2 CSTB CTBP1 CTBP2 CTBS CTCF CTDNEP1 CTNNB1 CTNNBL1 CTPS2 CTRB1 CTSB CTSD CTSK CTTN CTTNBP2 CUL3 CUL7 CUTA CUX1 CYB5A CYB5B CYB5R1 CYB5R3 CYP1B1 CYP20A1 CYP51A1 DAB2 DAD1 DAP DAPK3 DARS1 DBI DBN1 DBNL DCAF8 DCAKD DCLK1 DCLK2 DCTN1 DCTN2 DCTN4 DCX DDAH1 DDAH2 DDB1 DDIT3 DDOST DDT DDX1 DDX21 DDX39B DDX4 DDX46 DECR1 DEGS1 DEK DES DGAT1 DHCR24 DHCR7 DHFR DHRS4 DHRS7B DHTKD1 DHX30 DKC1 DLAT DLD DLG3 DLGAP4 DLST DNAH12 DNAH5 DNAJA1 DNAJA2 DNAJB11 DNAJB6 DNAJB9 DNAJC10 DNAJC25 DNAJC3 DNAJC5 DNAJC8 DNM1L DNM2 DPEP1 DPP3 DPP7 DPY30 DPYSL2 DPYSL3 DSTN DUS3L DUT DYNC1H1 DYNC1I2 DYNC1LI1 DYNC1LI2 DYNLL1 DYNLL2 DYNLRB1 DYNLT1 DYRK3 EBF1 EBP ECE1 ECH1 ECHDC3 ECI1 ECI2 ECSIT EDC4 EDF1 EEF1A1 EEF1D EEF1G EEF2 EFHD2 EGR1 EHD1 EHD2 EHD3 EI24 EIF2AK2 EIF2B1 EIF2B2 EIF2S1 EIF3A EIF3B EIF3C EIF3D EIF3G EIF3I EIF3J EIF4A2 EIF4A3 EIF4E EIF4EBP1 EIF4H EIF5 EIF5A EIF5B EIF6 ELAVL1 ELOVL5 EMB EMC10 EMC2 EMC3 EMD EML1 EML2 ENO1 ENO3 ENOPH1 ENPEP ENPP1 ENTPD5 EOGT EPB41L1 EPDR1 EPN2 EPOR ERAP1 ERC1 ERLIN2 ERMP1 ERP29 ESD ESF1 ESYT1 ETF1 ETFA ETFB ETFDH EXOC2 EXOC4 EXOC5 EXOC8 EZR F2R F3 FABP5 FADS1 FADS2 FADS3 FAF2 FAHD1 FAHD2A FAM162A FAM32A FAM3C FAR1 FARP1 FARSA FAS FASN FASTKD4 FAU FBL FBLN5 FBXL20 FBXO39 FBXO6 FCGRT FDFT1 FDPS FDX1 FDXR FHL1 FHL2 FIS1 FKBP1A FKBP4 FKBP8 FKBP9 FLNC FLOT1 FLOT2 FMC1 FMR1 FN1 FNBP1 FOXP1 FSIP1 FSTL1 FTH1 FTSJ3 FUBP1 FUCA1 FUCA2 FUT8 FXN FXR1 FXYD1 FZD1 FZD2 G6PC3 G6PD GAA GABARAP GABARAPL1 GADD45GIP1 GALK2 GALNS GALNT1 GALNT10 GALNT13 GALNT7 GAR1 GASK1B GCLC GCLM GCSH GDA GDAP2 GDE1 GDI1 GDI2 GET1 GET3 GFAP GFM1 GFM2 GFPT1 GGCX GHITM GIPC1 GIT2 GJA1 GLG1 GLO1 GLOD4 GLRX2 GLRX3 GLS GLUD1 GLUL GMFB GMPR GMPS GNA11 GNA13 GNAI2 GNAI3 GNAO1 GNAQ GNAS GNB1 GNB2 GNB4 GNE GNL3 GNPAT GOLGA2 GOLGA4 GOLGA5 GOLGA7 GOLIM4 GORAB GORASP1 GORASP2 GOSR1 GOSR2 GOT1 GOT2 GPC1 GPD2 GPI GPM6B GPNMB GPS1 GPT GRB10 GRB2 GREM1 GRID2 GRIN2D GRIPAP1 GRM2 GRN GRPEL1 GSN GSR GSS GSTK1 GSTM1 GSTM2 GSTO1 GSTP1 GTF2I GTPBP4 GUCY2C GULP1 GUSB GYG1 GYS1 H1-0 H1-1 H1-3 H1-5 H2AC18 H2AZ1 H2BC13 HACL1 HADH HADHA HADHB HAGH HAX1 HBB HBS1L HCAR2 HDAC1 HDGF HDHD2 HDLBP HEXA HEXB HGS HIBADH HIBCH HINT1 HINT3 HK1 HK2 HMGA1 HMGCL HMGCS1 HMGN2 HMGN3 HMOX1 HMOX2 HNRNPA1 HNRNPA2B1 HNRNPA3 HNRNPC HNRNPF HNRNPH2 HNRNPK HNRNPM HNRNPU HOMER3 HP1BP3 HPCAL1 HPS6 HRAS HSD17B10 HSD17B11 HSD17B12 HSD17B4 HSDL1 HSDL2 HSP90AB1 HSP90B1 HSPA14 HSPA2 HSPA4 HSPA5 HSPA8 HSPA9 HSPB1 HSPB8 HSPBP1 HSPD1 HSPE1 HSPH1 HTRA1 HTRA4 HYAL2 HYOU1 IAH1 ICAM1 IDE IDH1 IDH2 IDH3A IDH3B IDH3G IDI1 IFITM3 IGF1R IK IKBIP IKBKG IL36R IL6ST ILF2 ILF3 ILK IMMT IMP4 IMPA1 IMPACT IMPDH2 INA IQCF3 IRF2BPL IRGM IST1 ITGA1 ITGA7 ITGB1 ITIH3 ITM2C ITPA ITPR1 ITPR3 IVD JAG1 JAGN1 JAM3 JPH2 JTB JUND JUP KANK2 KARS1 KAT7 KCNQ3 KCTD10 KDELR2 KHDRBS1 KHSRP KIF15 KIF1C KIF2A KIF5B KLC1 KLHL10 KLHL22 KPNA1 KPNB1 KRAS KRT1 KRT10 KRT2 KRT77 KXD1 LACTB2 LAMB2 LAMP1 LAMP2 LAMTOR3 LANCL1 LAP3 LARP7 LASP1 LBR LCMT2 LDHA LDHB LDLR LEO1 LETM1 LGALS1 LGALS3 LGALS3BP LGMN LIMA1 LIMD2 LITAF LMAN1 LMBRD1 LMF2 LMNA LMNB1 LMOD1 LONP1 LOX LOXL2 LPAR1 LPCAT3 LPP LRP1 LRPAP1 LRPPRC LRRC15 LRRC59 LRRC8A LRRFIP1 LRRFIP2 LRRIQ3 LSS LTBP1 LTBP2 LXN LYPLA1 LYPLA2 LYRM1 LZIC MACF1 MACROH2A1 MAGOH MAGT1 MAN1B1 MAN2A1 MANF MAOA MAP1A MAP1LC3A MAP1LC3B MAP1S MAP2 MAP2K1 MAP2K2 MAP4 MAP6 MAPK1 MAPK3 MAPRE1 MAPRE2 MARCKS MAT2A MATR3 MAVS MBNL2 MCAM MCCC1 MCCC2 MCFD2 MCM6 MCTS1 MDH1 MDH2 ME1 MECP2 MECR MEMO1 METAP2 MFGE8 MFN1 MFN2 MGAT1 MGAT2 MGP MIB2 MICAL1 MICOS10 MICU1 MID1 MIF4GD MIMS1 MINK1 MINPP1 MIPEP MITF MLEC MLYCD MME MMGT1 MMP14 MMP2 MOB1A MOB4 MOGS MPC1 MPC2 MPRIP MPST MRC2 MRI1 MRPL11 MRPL16 MRPL17 MRPL2 MRPL22 MRPL23 MRPL24 MRPL3 MRPL37 MRPL38 MRPL40 MRPL41 MRPL46 MRPL9 MRPS15 MRPS25 MRPS26 MRPS31 MRPS7 MSMO1 MSN MSRB2 MT-ATP8 MT-CO1 MT-CO2 MT-CO3 MT-ND3 MT-ND5 MT2A MTA1 MTARC2 MTDH MTHFD1 MTPN MVK MVP MXRA8 MYADM MYBBP1A MYH10 MYH11 MYL12A MYL12B MYL9 MYO10 MYO1B MYO1C MYO1D MYO1E MYO5A MYO5B MYO9B NAE1 NAGA NAGK NALCN NAMPT NAP1L1 NAP1L4 NAPA NAT8 NBR1 NCAM1 NCBP1 NCEH1 NCKAP1 NCLN NCSTN NDRG1 NDUFA5 NDUFA9 NDUFAF4 NDUFAF5 NDUFAF7 NDUFS1 NDUFS2 NDUFS4 NDUFS6 NDUFV2 NDUFV3 NEDD4 NEDD8 NEK7 NENF NES NEXN NFIA NFS1 NHERF1 NHERF2 NIBAN1 NIBAN2 NID2 NINJ1 NISCH NIT1 NIT2 NLN NLRX1 NME1 NME2 NME6 NMT1 NOLC1 NONO NOP58 NOTCH2 NPLOC4 NPM1 NPR2 NPR3 NPTN NQO1 NR3C1 NRAS NRP2 NSDHL NSF NSFL1C NT5DC2 NUBP2 NUCB1 NUCB2 NUCKS1 NUCLEOLIN NUDC NUDCD2 NUDT19 NUDT21 NUDT3 NUDT9 NUMB NUMBL NUP107 NUP153 NUP155 NUP35 NUP54 NUP62 NUP85 NUP88 NUP93 NUP98 NUTF2 NXF1 OAT OCIAD1 ODF2 OGA OGDHL OGFR OGT OLA1 OPA1 ORAI1 ORC1 OS9 OSTC OSTF1 OTUB1 OXCT1 P2RX4 P4HA1 P4HA3 P4HB PA2G4 PABPC1 PABPN1L PACSIN2 PADI2 PAFAH1B1 PAFAH1B2 PAICS PAK1 PALM PALM2AKAP2 PAM PANX2 PARK7 PARP1 PARS2 PARVA PAWR PAX4 PBXIP1 PC PCCA PCCB PCK1 PCMT1 PCNA PCOLCE PCSK9 PCYOX1 PCYT1A PDAP1 PDCD6 PDCD6IP PDE11A PDE12 PDGFRB PDHA1 PDHB PDIA3 PDIA4 PDIA5 PDIA6 PDLIM1 PDLIM2 PDLIM5 PDLIM7 PDP1 PDS5B PDXK PEBP1 PECR PEF1 PELO PELP1 PEPD PER2 PES1 PEX14 PEX19 PEX3 PFDN2 PFKL PFKP PFN1 PGAM1 PGAM5 PGK1 PGLS PGM1 PGRMC1 PGRMC2 PHB1 PHB2 PHF5A PHGDH PHLDA3 PHLPP1 PHYH PI4K2A PICALM PICK1 PIEZO1 PIGS PIK3R4 PIP4K2C PISD PITPNA PITPNB PKM PLA2G4A PLAA PLBD2 PLCB2 PLCB3 PLCD1 PLD1 PLD3 PLEC PLEKHD1 PLEKHF1 PLGRKT PLN PLOD1 PLOD2 PLOD3 PLP2 PLRG1 PLS3 PLSCR1 PLSCR3 PMPCA PMPCB PNMA1 PNO1 PNP PNPLA8 POFUT1 POFUT4 POGLUT1 POGLUT3 POLA2 POLB POLR1A POLR2E POLR2F POMGNT1 PON2 POR PPIB PPID PPIG PPM1A PPM1F PPP1CA PPP1CB PPP1CC PPP1R10 PPP1R12A PPP1R14A PPP1R1A PPP1R2 PPP1R7 PPP1R9B PPP2CB PPP2R1B PPP2R2A PPP3CA PPP5C PPT1 PRDX1 PRDX2 PRDX3 PRDX4 PRDX5 PRDX6 PREB PREP PREPL PRKAA1 PRKACB PRKAG1 PRKAR1A PRKAR2A PRKCA PRKCD PRKD1 PRKD2 PRKRA PRMT1 PRMT3 PRNP PROCA1 PRP4K PRPF19 PRPF6 PRRC1 PRRC2A PRRX1 PRSS1 PRSS23 PSAP PSEN1 PSIP1 PSMA1 PSMA2 PSMA4 PSMA5 PSMA6 PSMA7 PSMB1 PSMB2 PSMB3 PSMB4 PSMB5 PSMB7 PSMC1 PSMC2 PSMC3 PSMC4 PSMC5 PSMD1 PSMD11 PSMD13 PSMD2 PSMD9 PSME1 PSPH PTBP1 PTBP3 PTDSS1 PTGES3 PTGFRN PTGR1 PTGR2 PTGS1 PTMS PTP4A2 PTPMT1 PTPN1 PTPN11 PTPN23 PTPN9 PTPRA PTTG1IP PUF60 PURA PURB PYCR2 PYGB PYGL PYROXD2 PZP QKI QRSL1 RAB10 RAB11B RAB13 RAB14 RAB18 RAB1B RAB21 RAB27B RAB2A RAB31 RAB34 RAB35 RAB3GAP2 RAB6A RAB7A RAB8A RAB8B RAB9A RABAC1 RABEP2 RABGGTA RAC1 RAD23B RAD50 RAE1 RAI14 RALA RALB RAN RAP1A RAP1B RAP2B RARS1 RASA3 RBBP7 RBFOX2 RBM10 RBM22 RBM3 RBM45 RBM5 RBM8A RBMS1 RBMX RCN2 RCN3 RECQL RECQL5 REEP4 REEP5 RER1 RETSAT REXO2 RGCC RGS18 RHEB RHOA RHOB RHOQ RIC8B RIMS2 RIN1 RND3 RNF10 RNF114 RNF13 RNF166 RNF185 RNF2 RNPEP RNPS1 ROCK2 RPF1 RPL10 RPL10A RPL11 RPL13A RPL14 RPL15 RPL17 RPL18 RPL18A RPL19 RPL21 RPL23 RPL23A RPL24 RPL26 RPL27 RPL27A RPL28 RPL29 RPL3 RPL31 RPL32 RPL34 RPL35 RPL36 RPL4 RPL5 RPL6 RPL7 RPLP0 RPN1 RPN2 RPS11 RPS12 RPS14 RPS15 RPS15A RPS16 RPS2 RPS23 RPS24 RPS25 RPS27 RPS27L RPS28 RPS3 RPS3A RPS5 RPS6KA1 RPS8 RPSA RRAGA RRAS RRP15 RRP8 RRS1 RTN3 RTN4 RUNX1 RUVBL1 S100A10 S100A11 S100A4 S100A6 SACM1L SAE1 SAFB SAMD4A SAMM50 SAR1B SARDH SARNP SART1 SBDS SCAMP1 SCAMP4 SCARB1 SCARB2 SCFD1 SCLT1 SCP2 SCPEP1 SCRN1 SCYL1 SDC2 SDCBP SDF4 SDHA SDHB SEC11A SEC13 SEC22A SEC22B SEC31A SEC61A1 SEL1L SEMG1 SEPTIN11 SEPTIN5 SEPTIN7 SEPTIN8 SEPTIN9 SERBP1 SERPINA1 SERPINE1 SERPINE2 SERPINH1 SF3A2 SF3B4 SFXN1 SFXN3 SGPL1 SGPP1 SGTA SH3BP4 SH3GL1 SH3GLB1 SIGMAR1 SIL1 SIRPA SIRT2 SIRT5 SKP1 SLC11A2 SLC12A4 SLC12A9 SLC16A1 SLC1A3 SLC23A2 SLC25A1 SLC25A11 SLC25A18 SLC25A20 SLC25A25 SLC25A3 SLC25A4 SLC25A5 SLC26A2 SLC27A1 SLC29A1 SLC29A3 SLC2A1 SLC2A13 SLC2A8 SLC30A1 SLC30A7 SLC31A1 SLC33A1 SLC38A2 SLC39A11 SLC39A13 SLC39A8 SLC3A2 SLC41A3 SLC44A1 SLC44A2 SLC6A6 SLC7A1 SLC7A5 SLCO2A1 SLFN13 SLIT2 SLIT3 SLK SLMAP SMAD5 SMARCA4 SMARCD2 SMARCE1 SMC1A SMC3 SMIM7 SMNDC1 SMPD2 SMPDL3A SMU1 SNAP23 SNAP29 SND1 SNF8 SNRNP200 SNRPC SNX3 SNX5 SOAT1 SOD1 SOD2 SOHLH2 SORD SPARC SPECC1L SPNS1 SPR SPRYD4 SPRYD7 SPTAN1 SPTBN2 SPTLC1 SPTLC2 SQLE SQSTM1 SRC SREK1 SRGAP2 SRPRB SRPX SRSF2 SRSF5 SRSF6 SRSF9 SSB SSBP1 SSR1 SSR3 SSR4 SSRP1 SSU72 ST13 STAM2 STAMBP STAT3 STAU2 STBD1 STEAP3 STIM1 STIP1 STK10 STK3 STMN1 STOML2 STRAP STRN STRN3 STS STX12 STX18 STX2 STX4 STX5 STX8 STXBP1 STXBP5 SUB1 SUCLG1 SUGT1 SUMO2 SUMO3 SUOX SUPV3L1 SYF2 SYN1 SYNCRIP SYNJ2BP SYNPO TAGLN TAGLN2 TALDO1 TANC1 TANC2 TAOK1 TAOK2 TAP1 TARS1 TARS2 TAX1BP1 TBCA TCP1 TECR TES TFAM TGFB1 TGFB1I1 TGFBR2 TGOLN2 THOC5 THOC6 THOP1 THRAP3 THY1 TIMCC TIMM10 TIMM13 TIMM23 TIMM44 TIMM8B TIMM9 TIMP1 TIMP2 TKT TM7SF3 TM9SF1 TM9SF2 TM9SF4 TMCO1 TMED1 TMED10 TMED2 TMED3 TMED5 TMED7 TMED9 TMEM100 TMEM106B TMEM109 TMEM11 TMEM120A TMEM126A TMEM192 TMEM214 TMEM231 TMEM245 TMEM33 TMEM41B TMEM43 TMLHE TMOD1 TMPO TMSB4X TMX2 TNR TOLLIP TOMM20 TOMM22 TOMM34 TOMM40 TOP1 TOP1MT TOP2A TOR1AIP1 TOR1AIP2 TOR3A TPBG TPD52L2 TPM1 TPM2 TPM3 TPM4 TPP1 TPP2 TPR TPST1 TPST2 TPT1 TRA2B TRAM1 TRAP1 TRAPPC3 TRIM26 TRIM28 TRIM3 TRIP12 TRPM7 TRPV2 TSC1 TSC22D1 TSFM TSG101 TSLIG3A TSNAX TSPAN31 TSPO TUBA1A TUBA4A TUBB TUBB2A TUBB2B TUBB3 TUBB4B TUBG1 TUFM TWF1 TXN TXN2 TXNDC12 TXNDC8 TXNL1 TXNRD1 TXNRD2 U2AF1L4 UBA1 UBA3 UBE2D2 UBE2D3 UBE2N UBE2V2 UBL4A UBQLN1 UBR4 UBR5 UBTF UBXN1 UBXN4 UCHL1 UFL1 UFM1 UFSP2 UGDH UGGT1 UGT1A1 UGT1A6 UNC13C UNC45A UNC5B UQCRC1 UQCRC2 UQCRFS1 UQCRH UQCRQ USF2 USO1 USP15 USP30 USP7 UTRN VAMP3 VAMP7 VAMP8 VAPA VAPB VARS1 VAT1 VCL VCP VCPIP1 VDAC1 VDAC2 VDAC3 VIM VKORC1 VLDLR VMP1 VPS28 VPS29 VPS33A VPS33B VPS45 VPS4A VTI1A WARS1 WBP2 WDR1 WDR12 WDR18 WDR5 WDR6 WDSUB1 WFIKKN1 WLS WNK1 WRNIP1 XAB2 XDH XPNPEP1 XPO1 XRCC1 XYLB YAP1 YARS1 YARS2 YBX1 YES1 YIF1B YIPF3 YIPF4 YIPF5 YKT6 YME1L1 YTHDC1 YWHAB YWHAE YWHAG YWHAH YWHAQ YWHAZ ZC3H15 ZC3H18 ZDHHC18 ZDHHC5 ZFR ZFYVE21 ZNF148 ZNG1A ZW10

Column: mmc1.xlsx-Table_S4-Unnamed_0
Caption: Multimedia component 1
Genes (227): AACS ABHD6 ABI1 ACTA2 ADH5 AFP ALCAM ARHGAP17 ASAP1 ATP6V1E1 ATP7A AUP1 B3GALNT1 BDH1 BSPRY CAPG CAPZA1 CAPZA2 CAPZB CCT2 CCT3 CCT5 CD200 CELSR2 CLPB COPB1 COPB2 COQ6 CP CPT1A CPT1C CRIP1 CRIP2 CSK CSTB CTDNEP1 DDIT3 DDX21 DNAH12 DNAH5 DNM2 DYNC1H1 DYNC1I2 DYNC1LI1 DYNC1LI2 DYNLRB1 DYNLT1 EFHD2 EIF2B2 EIF5 EML1 EML2 ENOPH1 ENTPD5 EOGT FAHD2A FARSA FAS FASN FASTKD4 FDXR FHL1 FMC1 FUBP1 GDAP2 GFAP GIPC1 GMFB GNE GORAB GORASP2 GRID2 GRIN2D GSS GYS1 HDLBP HNRNPA1 HSPBP1 IAH1 IDE ILK IMPDH2 ITPA JAGN1 JAM3 JUP KCNQ3 LARP7 LCMT2 LMBRD1 LPAR1 LYPLA2 MACF1 MARCKS MAVS MCM6 ME1 MEMO1 MGAT2 MIB2 MID1 MLYCD MRPL23 MT-ATP8 MT2A MYH10 MYH11 MYL12A MYL12B MYO10 MYO1B MYO9B NAE1 NCBP1 NDRG1 NEDD8 NEK7 NHERF1 NIT1 NPTN NUDT19 NUP107 NUP93 NXF1 OCIAD1 ORAI1 OS9 PADI2 PARP1 PAX4 PCCB PCMT1 PCSK9 PDE11A PDS5B PFKL PFKP PHGDH PIK3R4 PITPNB PLAA PLCB3 PLN PPID PPIG PPM1F PPP1CA PPP1CC PPP1R2 PREB PRKAG1 PRKD1 PRRC1 PSMD9 PTGR2 QKI RAB34 RAB8A RAP1A RASA3 RBFOX2 RBM3 RBM5 RBMX RECQL5 RHOQ RND3 RPL15 RPS15 RPS6KA1 RRAGA RRP8 RUNX1 RUVBL1 S100A4 SAMD4A SART1 SEC13 SEC22A SEC31A SEPTIN5 SIRT2 SLC38A2 SMARCA4 SMNDC1 SNX5 SPTAN1 SPTBN2 SRC SRSF2 STX18 STX5 SUB1 SUPV3L1 SYNPO TANC2 TAOK1 TCP1 TES TIMM23 TMEM100 TMEM109 TOMM20 TOP1MT TPM2 TPM3 TRIM26 TRPM7 TUBA1A TUBA4A TUBB TUBB2A TUBB2B TUBB3 TUBB4B TUBG1 UBR4 UBR5 UBTF UFSP2 USP7 VCPIP1 WBP2 WDSUB1 XPO1 YME1L1 ZNG1A
